Paper: PMC4742851
Source: Rummagene, which extracts columns of genes from supplementary tables. Genes are given as human symbols even where the study used another organism, and not in the table's order.

Column: srep20113.nxml--Unnamed_0
Caption: tumorigenic effect have been actively sought in such different types of cancers (summarized in **Table 1**)  Previously reported SOX2 downstream genes in different cancer cellCDKN1A (p21)CDKN1B (p27)CCND1CCND3CTTNB1MYCWNT1WNT2NOTCH1MAP4K4PMAIP1TP73GADD45ABCl2BCL2L1BIRC5TP63KRT6AEGFRETV4FOXA2HNF4AEOMESSOX17BMP2BMP4CDH1TJP1VIMZEB1SNAI1SNAI2TWIST1PROM1CD44ALDH1CBX5GATA3MYCLHOXB7HOXC4/HOXC6RIT1IGFBP5NRG1FGFBP1HPLH1PTGISCASP1CASP4CLUTGFBR3TNFSF10
Genes (46): ALDH1A1 BCL2L1 BIRC5 BMP2 BMP4 CASP1 CASP4 CBX5 CCND1 CCND3 CD44 CDH1 CLU EGFR EOMES ETV4 FGFBP1 FOXA2 GADD45A GATA3 HNF4A HOXB7 IGFBP5 KRT6A MAP4K4 MYC MYCL NOTCH1 NRG1 PMAIP1 PROM1 PTGIS RIT1 SNAI1 SNAI2 SOX17 TGFBR3 TJP1 TNFSF10 TP63 TP73 TWIST1 VIM WNT1 WNT2 ZEB1
